Paper: PMC12688164
Gene lists read by software from the paper's tables and supplementary files (Rummagene). Names were converted to human gene symbols, whatever the organism studied; row order is not kept.

Column: MOL2-19-3750-s001.xlsx-A_Panel_NanoString-Genes
Genes (257): XRN1 ZC3HAV1 IFITM3 EPCAM SPHK2 HSP90AB1 IFNA1 HNRNPL RPL13 TUBB TFRC IL18 TREX1 COL4A6 FOXA1 ZEB1 IRF5 PIK3CA PDGFRB C7 CFL1 CXCL10 SNX31 KRT6C CTSE PGM5 CXCL11 WNT5B STAT1 CYP2J2 SNAI2 NFKB2 XRN2 TBK1 LAG3 IRF3 CD4 FLNC IFITM1 CD247 PEG10 IFNB1 COL4A2 APLP1 MYH11 ISG20 IFI44 PLEKHG4B DNM1 TLR3 RBCK1 TGFBI ADAM28 CDKN2A CYC1 TIGIT OASL KRT6A PGK1 EOMES JUN DHX58 IFI16 IRF8 APOBEC3B PPIA OAS1 CD80 CDH1 CNN1 SNAI1 COL4A1 GSDMC ERBB3 HMBS PI3 BMP5 MX2 SDHA ISG15 STAT3 AIM2 CCL3 FOXP3 PTK2B RER1 SFRP2 RPL29 TWIST2 SPP1 CLDN4 DSC3 ADAR ZEB2 KAT5 L1CAM TLR9 PSMB8 SGCD GBP1 TACSTD2 SYP SMAD3 RPS23 GATA3 TWIST1 DHX9 RNASEL NFKB1 ACTB IFI44L SAA1 PDGFRA MX1 CADM1 IDO1 CXCR4 PTEN ESR1 PRF1 GAPDH COMP IFI6 DST YY1 RIF1 TRIM28 PGR MFAP4 KRAS PDCD1LG2 CXCL9 TGM1 NME1 IRF1 SNAI3 LAMA3 DROSHA UBB SAMHD1 DICER1 IRF7 SETDB1 DES CHGA CRTAC1 APOBEC3A STING1 TLR4 MAVS CXCL8 RND2 UPK2 STAU2 ITGA6 CHI3L1 TBP EIF4A2 KRT14 IFNE SHH SFRP4 SYNM RPL37A IL1B CD27 CD163 IL6 CLDN3 CMKLR1 MMP2 HAVCR2 GUSB PDCD1 UBC RNASEH2A VMA12 FGFR3 KRT20 EGFR E2F3 CGAS VHL VTCN1 KRT6B COL17A1 CDKN1A LAMP1 CDH3 CD68 RPLP0 TRIM40 ERBB2 KRT7 SOX2 ADAM17 MMP9 ADAM15 WDR55 NCAM1 IFIH1 IL10 MSI1 PTTG1 IRF2 HPRT1 MT-ATP6 ZBP1 KLRC1 PPARG RAF1 IFNG CCL4 PUM1 TNF PCP4 TAP1 CD274 KRT5 CD8A GNG4 NLRP1 TMPRSS4 CLDN7 CDH2 MOV10 IRF9 DDX41 RIGI MMP14 PCBP1 VIM SRPX2 IFI27 TSFM B2M NECTIN4 RNASEH1 UBE2D2 TP53 MYCL ESR2 HMOX1 TET2 CTLA4 YWHAZ STAU1 IFI35 ALAS1 GZMB SETX TRIM22 PDCD10 ACTG2 NKG7 CD44 MYC

Column: MOL2-19-3750-s001.xlsx-B_IRGS_genes-Gene_List_IRGS
Genes (99): KLRC1 APOBEC3B AIM2 PDCD1 IFITM3 MAVS HAVCR2 CCL4 TLR3 SAMHD1 PDCD10 MOV10 GZMB IRF7 IRF9 CD4 DDX41 IFI35 OASL DHX58 CXCL11 VTCN1 MX2 TLR9 IDO1 IFI27 PSMB8 NLRP1 CD80 TIGIT IL1B LAMP1 CCL3 CGAS TREX1 TAP1 IFI44 CD247 IFNE RIGI IFI16 CXCL8 TGFBI ZC3HAV1 NKG7 NECTIN4 NCAM1 ISG20 YY1 OAS1 IRF8 IFNB1 IFITM1 PRF1 TBK1 IRF1 CMKLR1 ISG15 CD274 MYC CXCR4 LAG3 IFI44L IRF2 FOXP3 C7 IFNG IFIH1 CTLA4 STING1 STAT1 L1CAM TLR4 ADAR IFNA1 CD68 ZBP1 CXCL9 CXCL10 GBP1 SETDB1 IL10 CD27 STAT3 IL6 NFKB1 GSDMC MX1 IFI6 APOBEC3A PDCD1LG2 CD163 IRF5 EOMES IRF3 NFKB2 TNF IL18 CD8A
